Paper: PMC12397431
Gene lists read by software from the paper's tables and supplementary files (Rummagene). Names were converted to human gene symbols, whatever the organism studied; row order is not kept.

Column: 41598_2025_Article_10596.nxml-Table_9-Unnamed_0
Genes (7): F10 F9 F7 F12 F8 F11 ATP5PF
